Paper: PMC4860125
Gene lists read by software from the paper's tables and supplementary files (Rummagene). Names were converted to human gene symbols, whatever the organism studied; row order is not kept.

Column: v1.xml-Table_1-HOX_gene
Genes (10): HOXC13, HOXA2, HOXB13, HOXA13, HOXD4, HOXD13, HOXD10, HOXB1, HOXA11, HOXA1
